Paper: PMC6205762
Gene lists read by software from the paper's tables and supplementary files (Rummagene). Names were converted to human gene symbols, whatever the organism studied; row order is not kept.

Column: v1.xml-Table_3-Exposure
Genes (15): SELPLG, HAVCR1, IL6R, TNFRSF10B, GDF15, ADM, SELE, CHI3L1, CCL3, MMP12, CXCL16, TF, FAS, IL18, RETN
